Paper: PMC7855540
Source: Rummagene, which extracts columns of genes from supplementary tables. Genes are given as human symbols even where the study used another organism, and not in the table's order.

Column: v1.xml-Table_1-Genes_of_interest_on_Chromosome_10_q26_1-26_3
Genes (27): ADAM12 ADAM8 ADGRA1 BNIP3 CALY CYP2E1 DOCK1 EBF3 ECHS1 EMX2 FGFR2 FRG2B GLRX3 JAKMIP3 LRRC27 MGMT MTG1 NKX6-2 PAOX PAX2 PTPRE PWWP2B SPRN TCERG1 TUBGCP2 UPF1 VENTX
